Paper: PMC7166903
Source: Rummagene, which extracts columns of genes from supplementary tables. Genes are given as human symbols even where the study used another organism, and not in the table's order.

Column: JAND-32-625.nxml--Receptor
Genes (10): TLR1 TLR10 TLR2 TLR3 TLR4 TLR5 TLR6 TLR7 TLR8 TLR9
